Paper: PMC7580001 (part 1 of 9)
Gene lists read by software from the paper's tables and supplementary files (Rummagene). Names were converted to human gene symbols, whatever the organism studied; row order is not kept.

Column: 12920_2020_777_MOESM4_ESM.xlsx-MutSigCV2_Analysis-Figure_S2_The_gene_lists_output_from_MutSigCV2_We_ran_MutSigCV2_on_all_the_samples_and
Caption: out of 12,358 mutated genes at a false discovery rate (FDR) with q-value ≤0.1 (**Table S2**)  Additional file 4 Table S2: (Related to Table 1) The gene lists output from MutSigCV2
Genes (49): KRTAP5-1 AFF2 RBMX KRTAP1-1 GATA3 CBFB PTEN PHLDA1 UBXN11 BCL6B ZNF384 GPS2 PIK3CA RB1 H3C2 CTSA AKT1 MAML3 ATN1 MAP3K4 NCOR1 MAP2K4 NBL1 CTCF POM121 MAP3K1 POLR2J TP53 BAX NCOR2 MED15 FRG1 ZFP36L1 RPGR TAF1B CASP8 ODF1 RALY TMED10 CDKN1B KCNE4 NCOA3 SPTA1 MEF2A TICAM1 ASXL2 PIK3R1 MAGI1 GLYR1

Column: 12920_2020_777_MOESM4_ESM.xlsx-MutSigCV2_Analysis-Unnamed_3
Caption: out of 12,358 mutated genes at a false discovery rate (FDR) with q-value ≤0.1 (**Table S2**)  Additional file 4 Table S2: (Related to Table 1) The gene lists output from MutSigCV2
Genes (49): PIK3R1 GATA3 FOXA1 ATN1 PHLDA1 ZNF587 CASP8 DENND4B TBX3 RBMX RB1 AFF2 BCL6B GRIA3 GPRIN2 NCOA3 ZNF384 POLR2J MAP3K1 RPL22 BAX NCOR2 DEDD2 GPS2 WNT7A PTEN CTCF ZFP36L1 C9orf43 NCOR1 MAP2K4 NBL1 PAGE1 PIK3CA MAP3K4 CBFB RUNX1 RBM5 CTSA GLYR1 KCNE4 OR6C76 FRG1 H3C2 RALY MED15 AKT1 MEF2A TP53

Column: 12920_2020_777_MOESM4_ESM.xlsx-MutSigCV2_Analysis-Unnamed_6
Caption: out of 12,358 mutated genes at a false discovery rate (FDR) with q-value ≤0.1 (**Table S2**)  Additional file 4 Table S2: (Related to Table 1) The gene lists output from MutSigCV2
Genes (51): CASP8 GPS2 ZNF587 ASXL2 PHLDA1 OR6C76 H3C2 MAGEA8 DENND4B HS6ST1 BCL6B SLC35B2 CTCF MED15 ZFP36L1 GPRIN2 RPGR MAP3K1 AFF2 PIK3CA ZNF687 MAP3K4 NCOR2 ZNF384 RB1 KRTAP1-1 CBFB NCOA3 PTEN RUNX1 WNT7A ATN1 FRG1 SLC10A4 PIK3R1 MAPRE3 CTSA GATA3 NBL1 RBMX GRIA3 AKT1 RPL22 MAP2K4 KRTAP5-1 MEF2A TP53 BAX GPX4 POLR2J UBXN11

Column: 12920_2020_777_MOESM4_ESM.xlsx-MutSigCV2_Analysis-Unnamed_9
Caption: out of 12,358 mutated genes at a false discovery rate (FDR) with q-value ≤0.1 (**Table S2**)  Additional file 4 Table S2: (Related to Table 1) The gene lists output from MutSigCV2
Genes (65): UBXN11 ODF1 WNT7A HS6ST1 H3C2 SPTA1 BCL6B MAP3K4 AKT1 NBL1 MAP3K1 GRIA3 NCOA3 DENND4B MEF2A CTSA MAPRE3 C9orf43 NOL4L RBM5 CTCF TP53 PTEN POLR2J DCTD TMED10 CDH1 ACOT4 ZNF384 ATN1 KRTAP5-1 PABPC3 GATA3 MAP2K4 OR6C76 ZNF268 PIK3CA RB1 ZNF717 CASP8 RBMX GPRIN2 FRG1 MAGEA8 ASXL2 FOXA1 MED15 NCOR1 TICAM1 KCNE4 ZFP36L1 PHLDA1 CDKN1B POM121 SLC35B2 NCOR2 PCDH12 RPGR AFF2 CBFB MYCT1 MAGI1 PAGE1 GLYR1 BAX

Column: 12920_2020_777_MOESM4_ESM.xlsx-MutSigCV2_Analysis-Unnamed_12
Caption: out of 12,358 mutated genes at a false discovery rate (FDR) with q-value ≤0.1 (**Table S2**)  Additional file 4 Table S2: (Related to Table 1) The gene lists output from MutSigCV2
Genes (59): CTSA RBMX GATA3 CBFB TAF1B ASXL2 ATN1 PIK3CA OR2Z1 RB1 MAP3K4 RPL22 ZNF384 GLYR1 NCOA3 PAGE1 MEF2A MAPRE3 CHD4 RBM5 TP53 CTCF GPRIN2 GPS2 UBXN11 ZFP36L1 PABPC3 PHLDA1 NBL1 ZNF687 MBD6 CASP8 POM121 NCOR2 BCL6B AKT1 CLK2 CDKN1B ODF1 KRTAP5-1 RPGR MAP2K4 C9orf43 OR6C76 ZNF268 DENND4B SLC35B2 H3C2 GRIA3 PTEN RALY NCOR1 MED15 WNT7A FRG1 FOXA1 MAP3K1 PIK3R1 POLR2J

Column: 12920_2020_777_MOESM4_ESM.xlsx-MutSigCV2_Analysis-Unnamed_15
Caption: out of 12,358 mutated genes at a false discovery rate (FDR) with q-value ≤0.1 (**Table S2**)  Additional file 4 Table S2: (Related to Table 1) The gene lists output from MutSigCV2
Genes (74): CTCF MAML3 PABPC3 PHLDA1 SPTA1 GPS2 OR6C76 FOXA1 CTSA RPL22 RBMX RBM5 MAP3K4 HS6ST1 CASP8 GRIA3 GATA3 SLC35B2 ODF1 DENND4B BAX MAGEA8 ZNF384 CD300LG C9orf43 DCTD MTO1 MEF2A MED15 TP53 AFF2 MAPRE3 GPX4 MBD6 NBL1 SLC25A5 TAF1B TLR8 GPRIN2 ATN1 ERLIN2 ZNF268 RB1 DEDD2 NCOR2 ZNF687 PTEN ZFP36L1 NCOA3 KRTAP5-1 KRTAP1-1 POLR2J RALY MYCT1 NCOR1 PIK3CA CBFB CDKN1B RPGR BCL6B FRG1 MAP3K1 PCDH12 GLYR1 UBXN11 H3C2 PAGE1 SARM1 MAP2K4 WNT7A TMED10 PIK3R1 AKT1 POM121

Column: 12920_2020_777_MOESM4_ESM.xlsx-MutSigCV2_Analysis-Unnamed_18
Caption: out of 12,358 mutated genes at a false discovery rate (FDR) with q-value ≤0.1 (**Table S2**)  Additional file 4 Table S2: (Related to Table 1) The gene lists output from MutSigCV2
Genes (64): CBFB PHLDA1 CDKN1B RPGR MEF2A FRG1 PIK3CA NCOR1 ZNF384 OR6C76 POLR2J SPTA1 CASP8 ZFP36L1 RBMX GRIA3 WNT7A NBL1 SARM1 H3C2 MAP3K4 TAF1B GPRIN2 DENND4B SLC35B2 MAPRE3 PTEN RBM5 RALY CTCF PIK3R1 BCL6B ODF1 FOXA1 MAP2K4 NCOA3 GPS2 ACOT4 TP53 NCOR2 MAML3 RPL22 AFF2 PAGE1 GATA3 ZNF268 KCNE4 RB1 C9orf43 MBD6 ASXL2 GLYR1 ATN1 MAGEA8 POM121 MED15 UBXN11 AKT1 CTSA ZNF687 DCTD BAX KRTAP5-1 MAP3K1

Column: 12920_2020_777_MOESM8_ESM.xlsx-IDC_HotNet2_SNV_input-Unnamed_1
Caption: Our network analysis identified 11 protein complexes and signaling pathways that were significantly mutated (**Table S6**)  Additional file 8 Table S6: 11 protein complexes and signaling pathways identified by network enrichment analysis
Genes (335): CDK11A FOXJ3 KIF21B TPRG1L ARHGEF2 DISP3 CCNL2 ATP1A1 PTPRU CSF1 THEMIS2 DPT TNFRSF8 VSIG8 TP73 MRTO4 HOXD1 PRDM16 PKLR PRAMEF11 PINK1 NBL1 GNB1 CHD5 SLC5A12 C1orf185 ASH1L SELP SPEN ZBTB48 RIMS3 FHAD1 OMA1 RBM8A USP1 NUCLEOLIN ZNF684 TXLNA AGTRAP EPHA2 SPRR2D RCC1 MRPL20 TTN LRRC41 FLG EMC1 PPP1R12B MACF1 AKR7L AADACL4 ARHGEF19 ACTN2 DENND2D ACAP3 MYOM3 DDOST FCRLA KLHL27 SPOCD1 NEGR1 C1orf174 SEMA6C TTLL7 MMACHC RERE GPR153 GBP7 GPATCH3 ENO1 ANGPTL3 ZNF496 CHD1L TPR IGSF21 CROCC OR4F5 PMVK SLC44A3 PHC2 SRRM1 KIF1B MTF1 PLEKHM2 KLHL21 AMY1A CALML6 TAS1R3 PIK3CA CLSTN1 NBPF10 CFAP74 MOB3C BSND C1orf50 CLCNKB FIGLA CHI3L1 ZNF644 LUZP1 SDF4 NBPF12 COL24A1 NOSTRIN PRKCZ ARMC8 FRRS1 MAB21L3 DFFB MINDY1 MNMIP1 PDIK1L TAS1R2 ZDHHC18 PTGER3 RPL22 ACTRT2 DNAH14 TRIM63 IFI44 NADK EXO1 PADI4 UBR4 NEXN NUDT17 TESK2 CC2D1B ADGRB2 ARHGEF16 ARHGEF10L ZNF683 EPB41 MMEL1 PLEKHN1 ATAD3B FBXO44 ATP13A2 ADAMTSL4 RCAN3 CLCA1 DHCR24 ATAD3A WRAP73 CCDC24 EIF2AK2 YBX1 TRIT1 ARID1A KCNN3 GOLT1A PRAMEF7 THRAP3 TSLIG1 NDC1 LRRC47 PRAMEF10 AJAP1 CD1C OR10Z1 EML4 CDCA8 KCNQ4 PANK4 HOOK1 MAP3K6 AHDC1 INPP5B KIAA2013 COBLL1 NOL10 ZBTB17 EIF3I ASAP3 EPHB2 FAF1 PSMD4 VPS13D CKAP2L TRIB2 ARHGAP29 MCOLN2 PADI1 CYP4Z1 RPL5 KLF17 GBP3 HIVEP3 ECM1 PRRC2C LHX9 ANKRD13C TMEM35B ZNF362 ACP6 STPG1 RAB42 MAGI3 ZNF687 IVL PXDN PRAMEF12 PER3 PRAMEF2 MUTYH DVL1 RNASEL OSBPL9 KHDRBS1 USP48 NBPF1 RABGGTB BSDC1 RLF NPPA KDF1 NHSL3 EPHA8 BTBD19 CATSPER4 CHRNB2 CELSR2 SPTA1 KLHDC7A AGO1 FMO3 TRIM46 INKA2 SLC35E2B NOTCH2 TFCP2L1 AGRN H6PD CYP4B1 DDX20 CCDC27 ASIC4 TMEM53 SSR2 PLB1 ELOA IL22RA1 NCAPG NASP CCDC18 SAMD11 PLEKHG5 PEX10 CPT2 ATPAF1 FCRL5 ZC3H12A UBE4B HMCN1 WNT4 GRHL3 CASZ1 MAN1A2 FAAP20 RPAP2 C1orf94 HNRNPCL1 NIPAL3 COL4A3 AGO4 GBP4 TM2D1 WLS PTPRF KCNAB2 TAS1R1 AGMAT KDM4A GNL2 MOV10 CSMD2 ADGRL2 CAMTA1 ZBTB40 ICMT SLC5A6 DRAXIN NPHP4 CIROZ RC3H1 CDK11B CRYBG2 UBE2Q1 FCRL1 TYW3 HSPG2 C1orf198 DHDDS PPIE ERICH3 CELA3B TSGA10 PIK3CD HS2ST1 DOCK7 RPS6KA1 CA6 ABCA4 KCNK2 UBXN11 UBE2J2 SLC2A7 KIF14 TNFRSF9 CCDC30 CACHD1 ATP1A4 USP24 PADI3 LIN28A JAK1 KPRP MTOR VAMP3 INTS11 SRM GPR3 IPO13 HRNR KDM5B SLC1A7 IQCC ENAH ROR1 TTC39A INSL5 KAZN PTCH2 MORN1 TSSK3

Column: 12920_2020_777_MOESM8_ESM.xlsx-IDC_HotNet2_SNV_input-Unnamed_2
Genes (379): PCSK9 DCST1 FCRL1 GBA1 OR13G1 BSDC1 LTBP1 TTN PPIG DDR2 PLPPR4 OR2T33 ARID1A SF3B1 WDR3 PLA2G2E CRYBG2 SCN11A KDF1 MACO1 TSTD1 GPR153 STX12 SLAMF7 SLC66A1 AGO4 IL22RA1 PDCD6IP PEAR1 ITGA10 MYOM3 USH2A THRAP3 HLA-DRB1 GRIK3 KYAT3 CFAP57 MAST2 ZNF436 AMPD1 DCST2 TTLL7 SRSF11 USF3 RRAGC TRIB2 DNAH1 SMYD5 TAF13 CSF3R RAVER2 KTI12 KCNT2 MIER1 KCNN3 SCN2A CFAP45 UGT1A10 WDR47 RAB3GAP1 ILF2 ARNT VPS13D IL23R VCAM1 TSPAN1 MTR TARS2 MROH7 MYT1L MUC1 NOTCH2 GLMP CCDC17 SH3BP5L FBXO44 RPL22 SMG5 RAB25 XDH PRKCZ STAM2 MTA3 NEB UBE2Q1 CCDC30 KIF2C LRRC8D TRAK2 BCAR3 NASP MACF1 TCEA3 ADGRL2 HIPK1 LYSMD1 INSIG2 RPS6KA1 CDCA8 CFHR5 RCC1 PEX10 NR0B2 SERBP1 AADACL4 AHCTF1 CD53 DISP1 CTTNBP2NL MYSM1 OMA1 RER1 UBR4 FAM167B GPN2 GLI2 PRAMEF11 FCRL5 SLC30A10 RC3H1 FAAH FBXO2 SLC35E2B FBXO28 SEMA4A CRNN AUNIP KLF11 HCN3 CLK2 GNL3 DOCK10 ARL6IP6 AADAC ECM1 GPRC5B EYA3 HDLBP SPEN FLG2 SLC45A1 ABHD1 COL9A2 SCMH1 TPM3 JTB GLUL FBXO42 AKIRIN1 GBP5 ITLN2 ITGB3BP MDM4 PTPRU MTF2 EXOSC10 NTNG1 RO60 CLSTN1 CIROZ NR1I3 RNF115 SDHB CD1C PGM1 EIF2AK3 LRIG2 LRRC47 CYP4A11 ATP13A2 ZBTB37 PLCH1 HMCN1 SLC39A1 NBL1 HPCAL4 OSCP1 MTOR HS6ST1 ADAR SIRT3 PHACTR4 TET3 CASP9 BCL9 ELAPOR1 PRAMEF2 PATJ LAMC1 PHC2 ZMPSTE24 SHC1 TRIT1 FGR AGL FLG DNM3 ZFP36L2 ARHGEF10L CELSR2 ARHGEF2 ADPRS PGD PDE4B UBIAD1 USP48 SLC6A9 EIF4G3 CSMD2 DCAF6 PRRC2C CPT2 TSEN15 RGS7 KIF17 OTUD7B COL16A1 GRHL3 PIK3R3 PRAMEF4 GATA3 SPAG17 COL24A1 TTLL3 OR6K2 ZNF638 ABCB10 DOCK7 SASS6 DYSF CHD5 SZT2 RORC PANK4 METTL25B OPN3 PABPC4 TMEM214 SLC16A4 ST3GAL5 GDAP2 PHF13 PCARE FSTL4 CCT7 OR2T2 ZRANB3 NPHP4 KIAA0319L HSPG2 HECTD3 PXDN PRR21 SPTA1 HRNR ZBTB40 GON4L MEX3A NCDN KCNH1 PGAP1 NECTIN4 CAMTA1 MORN1 ZP4 CDC20 NHSL3 ERICH3 EVI5 DYRK3 ACTN2 PSRC1 NPHS2 MTFR1L IL36RN CRYZ MTMR11 OR14C36 NTRK1 UBXN11 CLSPN F5 C1QTNF3 PGLYRP3 AKR1A1 ZBTB48 OR10R2 DNAJC11 RYR2 SERINC2 SPATA21 IGSF3 PADI3 LRRC8C PDE4DIP F13B LIN9 CREB3L4 DAB1 NBPF10 ZNF687 WLS USP34 DUSP10 NAV1 KIDINS220 MYBPH ZFP69 MROH9 NUP210L PDIK1L PIKFYVE PRAMEF1 PEX11B CFH CCDC18 PIK3CA TUT4 ENSA KPRP CROCC DENND4B CGN REG3A ST3GAL3 TRIM11 CCDC185 MARCKSL1 ZMYM4 GALNT2 OR2G3 TEKT2 AGBL4 RPE65 CCNL2 KCNQ4 KDM4A PADI4 AGO3 MAD2L2 PRAMEF18 RERE TMEM201 CLCNKA SCP2 B4GALT2 ASXL2 USF1 RBBP5 SZRD1 POGK CEP85 FMN2 RLF EFCAB7 ECE1 ATP1B1 GARIN4 USP1 IDH1 LRRC40 PKN2 WDR19 FN1 VPS54 PLXNA2 MAP3K1 HIVEP3 GBP6 ABCB11 ADGRL4 RPA2 CA14 IL6ST STIL ITLN1 TMEM150A AFTPH MYO7B

Column: 12920_2020_777_MOESM8_ESM.xlsx-IDC_HotNet2_SNV_input-Unnamed_3
Genes (413): PRMT6 LCE2A PCNX2 MBD5 TCHHL1 TPR MED8 TLR5 DNAH1 TTN OR11L1 SCN9A TNN NMS MFN2 GIGYF2 MIER1 LRRC71 ZNF35 SPOPL SCN1A KDM5B MIB2 CNGA3 ERBB4 CNN3 IL36R SSU72 ATF3 LDLRAD2 PLB1 SNRNP200 KIF2C HRNR POLR1A ATP13A2 ADAM23 HS6ST1 ZNF436 SZT2 H2BC21 SRSF11 EFCAB14 GRIK3 PPCS FMN2 ABCA4 IGSF10 NRDC PLCL2 COL16A1 SETDB1 PDE11A CYP4Z1 LENEP SLC40A1 MTR IFT172 GALNT2 ACTA1 MTHFR PRPF3 PIK3CA ZFP69 RSBN1 HTR1A SERBP1 SV2A CDC14A ARHGEF2 SOX13 GPR149 MYOM2 AQP12A DNAI3 LRRC40 ZNF638 EPRS1 RIMKLA IGFN1 EPS8L3 NBPF10 LRRC8D SPHKAP MLLT10 GPR52 SIX2 GCC2 RNF19B ATP1A4 GPR137B PEF1 PUM1 PRRX1 CACNA1E FLVCR1 MAGI1 RGS16 PROK2 CEP85 ABCB10 COL5A2 HSD3B1 DYSF PALMD SCN10A GPATCH3 CEP68 BOC COPA NUP35 LAMB3 PRPF38A CPT2 DHX36 ZNF362 DFFA DNAJC16 IFT122 FNDC7 CLCA4 AK5 CASZ1 CFAP65 KIRREL1 NR5A2 CCT3 AGO3 SLC6A17 ZEB2 CNTNAP5 NAV1 LCE1D HLTF SPATA31H1 KLHL27 SPATA6 UBR4 CAP1 FIRRM RAD54L2 KCNT2 GALE CNKSR1 SCN5A TEX35 CYP27A1 USP21 BCL9 SLC5A7 USH2A FNDC3B GTF2H4 MUC20 PSMA5 DMBX1 IFI16 ASH1L AFF3 RANBP2 PKLR MTOR ALPI PRUNE1 RGPD3 LIN9 KIF17 THUMPD2 SIPA1L2 OR10Z1 PBX1 S100A10 VWA5B1 DTNB TRPM8 CHRNB2 ATP8B2 ACOXL CHD1L IGSF3 POTEJ FCMR ILF2 CR2 PLCH1 RAB42 HCN3 RUNX3 KCNN3 SLMAP MACF1 RPTN KCNJ10 HMCN1 CYTIP TRIM71 RABGAP1L VANGL2 PRPF38B TUT4 XIRP2 BSN SFMBT1 TTC31 ZNF717 CASQ2 DCAF17 CHI3L1 HECW2 TTF2 SLC60A1 SNRNP40 ZSCAN20 KIF3C RNF220 DENND4B KIF21B MAP3K6 ATG4C CCDC27 SEC13 ETV3L NBL1 RAD18 RAD54L EFCAB7 ZNF445 AQP10 BHLHE40 ADGRB2 LBX2 VANGL1 PTGFR ZBTB8B CENPL UROD TMEM247 DHCR24 COBL WDR47 ICA1L NBPF9 LRP8 PCSK9 ANKRD34A EHBP1 MYCL CEP350 PPP1R15B CKAP2L PHLDB2 WNT2B ST6GALNAC3 TARS2 WDR6 SPRR2B TTC21B TP53BP2 DNAH6 PASK CASQ1 VWA3B HMGCLL1 KCND3 OR10K1 ZPLD1 GBP7 FAAH GJA4 DHX9 NTRK1 EIF2B3 CCDC181 RBM15 SF3B1 BCAN VAV3 NBPF14 CASP8 RAB11FIP5 FAM151A GNAT2 PLEKHA6 SPTBN1 PTPN22 PTCH2 ZNF691 CFAP45 NDUFAF7 CLK2 RGSL1 ASF1A BTBD8 MST1 SLC16A1 GON4L TRIM46 ROBO1 DNALI1 ZKSCAN1 OSBPL6 CRIM1 PRG4 SLC30A1 RLF SSX2IP SLC45A3 RYR2 EVI5 LRRC42 CTTNBP2NL PSMD4 RGL3 ACTN2 ATP1A2 FLG2 RNF207 RNPEPL1 CENPF TNR NDC1 SESN2 PLK3 OR2T3 LRIG2 IGSF8 SLC1A7 SNX7 IRF2BP2 CTH CTRC MYH15 HMGN2 GPR157 GJA5 ETAA1 ALCAM OR2T2 SHISA4 ZNF644 EDNRA CTSS ALK UBXN11 HSPD1 COL24A1 LCK SASS6 DISP3 BCAR3 PLD5 CPS1 ILDR2 SPEN ASB17 PGBD5 STRIP1 VAMP3 EPAS1 GORAB AP4B1 CHD5 CLCNKB SLC4A10 RNF144A TTC22 NPR1 ATXN7L2 TMCO2 KALRN DDX1 SRSF4 STAC GEN1 UFC1 EIF4G3 FHIT SELL MRPL9 PLA2G2D ZMYND12 LRRTM1 PYCR2 ITPKB DENND2C LRRC41 RORC ZBED6 PTPN4 PRKAA2 KLHL40 MAP3K1 ZZZ3 PKN2 JAK1 ADCY10 MAD2L2 ZNF648 CCDC74A FBXO11 SCAP MAP3K21 SLC5A9 ETV3 OST4 OR14I1 TBX19 PAX7 RO60 TRAK2 NECTIN4 ENAH ADGRL2

Column: 12920_2020_777_MOESM8_ESM.xlsx-IDC_HotNet2_SNV_input-Unnamed_4
Genes (384): EFCAB7 FST PLD5 ZFYVE9 RASAL2 NBPF10 RAPGEF4 CCDC14 BARHL2 KIF1B P4HTM CRB1 INSRR MCM2 RYR2 SNRK TARS2 ALX3 RGPD3 MAGI1 COL16A1 NCMAP CACNA1S FHAD1 RNF2 SV2A ZFP69 SHISA4 PEX19 ACTN2 TTC21A PRDX1 CACNA2D2 ACKR4 C3orf22 METTL5 OR2L13 DYSF AMIGO1 WIPF1 HAAO CTSS MROH7 PPCS GALNT13 FLVCR1 ASTN1 CTH SP140L SOS1 ANKRD36C ERCC3 LTAP1 ESPN CDC20 KIF14 POGZ GBP4 OTOF ZMYM4 MSGN1 LRRC8C NECTIN4 RNF207 LRP2 KCNH8 SLC19A2 TPR BCL10 IL21 TUT4 SPATA6 OR11L1 DAP3 CFH PPARG BIRC6 CACNA2D3 NAALADL2 ZNF687 CRTAP CRACDL ILF2 MAPKAPK3 LRRTM4 HJV UBA6 CDK18 ID2 NID1 WNT9A DDR2 OR10J1 NEB ANKRD13C DENND4B MGAT4A SPEN ITGA4 CHML SF3B4 NDUFS2 PKP4 CMPK2 RUFY4 RBBP5 LRRC42 MYT1L SUSD4 ADD1 APOB DCAF6 LCE2A PTPRU TTN AGO4 BSN ZFP36L2 FLG XIRP2 SNRNP40 KCTD3 KCNH1 ARHGEF26 KCNK4 ZAP70 ITK NOTCH2 CSRNP3 HRH1 ABCA4 EHD3 DNM3 THNSL1 LYPLAL1 GOLGB1 EPRS1 SELL OSBPL11 CYP4A11 EPHB2 HSPD1 RGPD4 CYP11B2 ERO1B VAV3 SPATA21 ELP6 RGS16 DCAF1 FMO3 TNFRSF10A TRMT13 ILDR2 PDE4B ZNF644 ARHGEF4 NBPF11 TLR5 PPM1L ATG16L1 SOX14 GLMP CRYBA2 FLG2 SLC16A4 LMOD3 KYAT3 BTBD8 NLRP3 TFAP2A PRG4 IQCJ-SCHIP1 KLHL20 DHX9 MAP3K1 SMCP NBAS SLC40A1 NACAD CFHR2 SZT2 IQGAP3 SP140 ALK SPTA1 LAD1 LAMC1 PKN2 ZMYM2 LMO4 CP ZBTB41 TNS3 ASH1L GORAB GATAD2B TTLL4 KIF9 PIK3C2B PLXNA2 FMO2 AGO1 TRAK2 SF3B1 OR2T1 LDLRAP1 LBR ADORA1 GAP43 ASPM H2AC15 NPHP4 TCHH SMC3 F5 TET3 TRNAU1AP IGSF3 RGS5 PDC SHE SMYD3 CASP8 IL1R2 MPDZ H2BC12 EFNA3 ITPR1 TRIM17 SYF2 POTEE C1orf141 KDM5B OR6P1 LRP8 TARBP1 OR2G6 MAML1 CSF1 OXCT2 RNF220 ACP3 TMEM167B YY1AP1 USP1 CCT3 GPR153 KIF21B TTLL3 OR2T35 JAK1 TRIM67 MCOLN3 KCND3 ANKRD35 SCN11A SLAMF9 CR1 FMN2 HS2ST1 TMCC2 LETM1 SLAMF7 EPAS1 PLXNA1 IWS1 FBXL5 GALNT2 PCDH7 NRBP1 SERPINE2 PARP9 IQCF1 SNX18 CFHR5 RETREG1 CHRM3 NUP210L POTEF THSD7B GON4L ADAM23 IL17RC ECM1 AMT KLHL12 AXDND1 PTGER3 LCE1A RGS12 NRDC KCNN3 PRUNE1 CNKSR1 PPFIA4 SLC16A1 AGL RXRG TXNIP HMGN2 PAPPA2 ABCD3 THADA HRC OXSM LRRIQ3 CNTN4 PHLDB2 IFI16 CDC7 KIF1A HS6ST1 MERTK PCDHGA12 SLC30A7 BLZF1 DENND2D HFM1 SPATA45 H3C13 PHOX2B FXR1 PPP1R17 SLITRK3 OBSCN ACTA1 LRP1B EPS15 PDCD6IP TTC24 ERMAP LEPR THRAP3 HMCN1 EPHA2 PLOD1 USP24 MARCO STAG1 EDEM3 MR1 MST1 PODN NRP2 ITPKB ARNT MTHFR KCNJ3 INPP5B DOCK7 ALDH4A1 NKIRAS1 PIK3CA FNDC4 SCAMP3 UBXN4 ZNF695 EIF5B AGBL5 FIP1L1 TANK LHFPL4 CREB1 KAT2B GJB3 KRTAP5-4 USP33 ZDBF2 USP34 TGFA ADGRL4 GPR160 CAD KPRP MAGI3 LRRC47 MAP2 FAM107A FOXP1 RGS7 SCN2A VIL1 USH2A

Column: 12920_2020_777_MOESM8_ESM.xlsx-IDC_HotNet2_SNV_input-Unnamed_5
Genes (387): IGFN1 P2RY13 OBSCN SGIP1 PRDM2 XDH ADD2 RUVBL1 POTEE NBAS SATB1 ZNF512 SRGAP2 SCRN3 HOOK1 NIPBL PKLR DOK1 ZNF717 ZNF687 PLCD1 CCNI TAL1 ACTN2 DAGLA PIK3R1 SLC9A1 LRBA KDM3A GHRL LINGO2 TOR1AIP1 R3HDM2 WRNIP1 OR56B4 FMO2 SYNC PCNX2 GNPAT MSH6 SUCO DNTTIP2 PEX11B ZNF513 TCHH CATSPERT XCR1 PAPPA2 IQCF6 IFIH1 RAI14 CNTN3 TMEM131L ATP2B4 ITGA4 LYG1 TTC7A NOTCH2 NEB TMA16 DALRD3 SPATA31H1 SLC41A1 LRP2 LRRC2 FLNB CCDC85A ULK4 ZNF672 CSF3R KCNT2 ABCD3 TTN SPEN TTF2 CAPN2 HFM1 ANP32E NRXN1 PDE4DIP SLC9C1 IKBKE USH2A PRKCD CDC123 DIS3L2 ZBTB11 HEYL CISD2 GLRX2 C4BPA ARMC9 PSEN2 OR2L5 HERC6 CD28 SF3B4 MARK1 RBM44 RGS4 ITGA6 EXOSC10 PRRC2C POGZ PDZRN3 GTF3C3 CNOT11 OLFML3 USP34 RPAP2 GRM7 SGCB ACAA1 WWC2 CXCR6 ZMYM4 DAP3 NKTR LRRTM1 MORC1 GPATCH4 LRRC8C TDRD10 CIAO1 CHD1 GATA3 MYT1L DMP1 EFCAB14 DNAJC13 FRRS1 RABGGTB PTPRF TPR NR4A2 TRMT61B CCDC141 OR5H14 CATSPERE NBPF9 KLHL30 GCC2 KCNN3 IRF6 ITPR1 TRIML1 BEND4 LYST SPTA1 BTBD19 SCN7A PCDHB15 PREP ATP6V1A PER3 CASP6 SNX7 F5 TARBP1 FLG2 LELP1 XXYLT1 PRPF38B LAMTOR2 CDHR1 MAB21L3 CTBP1 UBE2E3 PRELP FBXO11 PADI2 EML4 ANKRD28 B3GNT7 DSPP ZNF479 KIRREL1 FAM168B SIGIRR GTF2E1 RAB43 IFT172 WDFY3 PIGM HCN3 HSPD1 MUC4 PDE2A CYP26B1 MYBPH EIF4H FMNL2 CASQ2 FARP2 KLHL24 SPEG TBC1D8 MCC HYAL2 CCDC50 USP33 CD8B VIL1 BSDC1 PDZD2 MSH3 CXCR1 OR6P1 LBR MAGI1 FCRL4 MAGI3 ROBO1 FCRL5 PNRC2 BSN DNAH14 CLK1 ACTA1 HSPBAP1 KCNH1 TAF1B ASPM DYNC1I2 VAV3 SMPD1 OXER1 CAMK1G DNAH1 F13B POPDC2 TP53BP2 VWC2L ANKRD36C GPATCH2 AK5 ARNT ABCA12 RYR2 ARHGAP29 ADGRV1 JMJD4 BAP1 GPBP1L1 CFAP276 ABCG5 CNTNAP5 GAK INSRR B3GALT2 PIK3CA CFHR1 FAM177B DUSP19 ZNF292 CHD5 QSOX1 FLG PI4KB ATP1A2 MRPL9 WNT4 RARS1 NGEF CLCA1 MPHOSPH10 MACF1 ZNF721 METTL25B ABCA4 SDE2 INTS7 COMMD2 DNAJC6 GIGYF2 SERPINC1 OR2T8 XIRP2 PCDHB12 WNT2B GBE1 NFYC ALG6 UBE2QL1 ALLC GBP4 SPRTN STARD4 PPFIA4 SLC6A9 BCAR3 ZBTB8B HOXD11 GOLGA6L2 HSD3B2 FREM3 OLFML2B MAP3K1 TPST1 LY9 BMPR1B CCDC148 NLRC4 KLHL27 RETREG2 CTTNBP2NL DOCK4 RBM34 MIA3 APOB EHD3 NFASC CR1 TBL1XR1 SMIM43 S100A16 PTH2R SLC16A1 FRAS1 MUC20 EIF5B BEND5 MAPK10 ZRANB2 PIK3C2B LCT RGL2 HDAC11 POTEF UBE2Q1 SEMA5B KIAA2013 CNPPD1 ST3GAL3 MELTF RGPD3 ZFYVE28 PDS5A CD46 SCN2A CPT2 LRIF1 OR2T2 HAAO CPXM1 RBMXL1 NBEAL1 ATF6 LAMB2 NT5C1B CEP104 RGS7 AVPR1B DPPA2 WDR6 PROX1 PNPT1 LTAP1 PRPF40A GPAT2 GPR55 CEP70 KIF26B TRA2A BATF3 ABI3BP FBXL2 SCAMP3 THSD7B TNFRSF1B PRCP RERE GPR149 TMEM131 FOXD4L1 RAB3GAP2 SNTG2 IDUA S100A3 MCCC1 ASXL2 SRSF11 GLT8D1 CFHR3 TMOD4 MSH4 WNT7A

Column: 12920_2020_777_MOESM8_ESM.xlsx-IDC_HotNet2_SNV_input-Unnamed_6
Genes (398): NMBR MOV10 XIRP2 SNX17 PRPF3 SNAP91 P2RY1 FRG1 ZNF454 VASH2 VPS13D ACVR2A RYR2 USP40 WDPCP ABCB11 LRP1B BMP2K PEX13 LCE4A NRXN1 TPO GUCY2C CD1B ADAMTS9 PTMA CCDC148 H2BC5 MED19 ANAPC1 RALB AGL DNMT3A ITGA10 USP34 HHAT SETD5 SPEN ADAM17 TPR XPO1 SLC9A4 ZKSCAN1 NNT IL24 HAO2 PYHIN1 ZC3H11A FASLG NECTIN3 LRPPRC TCF7 NUP98 PIK3C2B SEC24A ICE1 HJURP FHIP1A VPS54 COL6A5 DNAH6 ABCC5 NPY1R SYT14 SMG5 DNAH7 TCHH NUCKS1 SCCPDH GNAI3 ZFP36L1 ARHGEF38 PIK3CA KIFAP3 SIK3 APC USF1 NOP58 SLC6A11 MYO6 PPP1R7 EXOC3 ZKSCAN7 FBXO40 LCE1F FOXN2 CALCA PPP1R15B NBPF12 PLD1 ACTA1 TMBIM1 CIAO1 ZBTB9 TNR TLR3 DARS1 TGM4 URB2 CUL9 UBA7 COL6A6 GALNT7 SHC1 SLC4A1AP CRIM1 IP6K2 POTEE HMCN1 TMEM150C CHD7 TTC7A ERICH3 GON4L ANKRD36 ITGA2 DDR2 SRARP NUP210 PCDHGA11 CENPF CDS1 KIDINS220 SF3B1 NGEF YIPF1 FAM111A ATL3 NES TTF2 CMYA5 IL36R PMS1 SEMA3F GREM1 H3C13 PHACTR2 CTTNBP2NL FCGR3A WDR64 CEP350 THADA NOP14 KCNN3 COL7A1 STAP1 ANKRD36C BCHE MAEL DNAJC13 ZBBX CDC7 ATP5ME KCTD3 SLC25A36 NIBAN1 ACSL6 ANKZF1 FGA OR5K2 SLC30A9 PNPT1 OR51E2 NOS1AP ATP8A1 RO60 UBQLN4 SLC60A1 TRMT112 MAN2B2 RGPD4 NBAS RIOK2 ATP5IF1 CORIN GCC2 CSDE1 PARP15 ADAM29 USP24 ZNF687 SLC4A3 AIDA SDCCAG8 PRPF38B AQP12B PLEK TACR2 ZNF648 ACTR3B DDX21 NCF2 UBC ATP2B4 OR6A2 FCRL5 PCDHB13 RC3H1 CD5L EPHA2 HNRNPDL SRBD1 ZP4 MSH3 SLC71A1 TXNDC15 OR2G6 OTOF SASS6 GFI1 SERPINC1 PUM2 NLRP3 KPNA3 PEX5L SLC25A24 ACSF3 ADAMTSL4 AIM2 PTEN FIGN RNF6 KCNH7 LRP8 CHD5 CEP170 IFIT5 RPE65 MYH15 BCL6 DQX1 PPOX PLXNA1 TRANK1 STARD7 BTBD8 PLXND1 HTT COLQ SPTBN1 B4GALT3 PRKRA KLF15 USP54 GPSM2 DOCK3 CFAP221 MUC4 INPP4A SCN2A EPHA8 LRRC41 LELP1 HRH3 MAGI3 NEB OR51A4 ENAM NID1 RIIAD1 SACS ACAP2 GRHL3 IL20 ZZZ3 SERPINI2 SCN7A NAALADL2 DPH2 KAT2B FLG2 EIF4A2 IL31RA EFCAB14 HNRNPU ADAM30 USP21 RPAP2 FSHR PODN DCHS2 BIRC6 TTN CTSS ROBO2 OR6K2 ADCY5 ZNF678 OGG1 FAHD2A GABRA1 ADGRL4 MYO7B CYB5R4 HIPK1 DIPK2A DALRD3 C6orf118 YWHAG DNAH14 KCTD8 LRRC8C PLK4 ILF2 CR1 SERTAD2 NUP155 PHC3 LRRIQ3 ABCA4 ATXN1 AGBL5 PDE6B DHRS9 CPE CTNNA2 OR2AK2 CSF1 CLCN6 CLK1 LRIF1 DTNB CD180 UIMC1 WDSUB1 ZYG11A SPHKAP SYNPO2L NRBP1 OR1S2 USH2A SP110 ATP13A4 SCN9A NRP2 IFI44L MFF AFF4 TMEM40 DNAJC11 FAM151A SOWAHC APOB THAP12 HSD17B7 PHRF1 CCR2 DISP1 C1orf116 CDC42BPA TET2 ASH1L OR5K1 MAGI1 DNASE1L3 MROH2B OR2T34 SUSD4 FCRL3 ABI1 RASSF5 NIPAL4 FMN1 HNRNPD KCNE4 MST1 NBEAL1 INPP4B OBSCN RLF BCAS2 MAP3K1 AOX1 FAM111B KANSL3 ATP2C1 ARHGEF10L HMCES DENND1B TYW3 CDH6 CPEB2 IL33R BROX AMER3 SLIT2 TRIM58 HRNR ZDBF2 GATA3 HNRNPA3 DARS2 UGT1A6 ACTN2 JAK1 SPTA1 BRD9 FHIP1B

Column: 12920_2020_777_MOESM8_ESM.xlsx-IDC_HotNet2_SNV_input-Unnamed_7
Genes (417): ARHGAP26 ZSWIM2 SLC35F3 CA14 SH2D2A ATP1B1 CTAGE9 SLC49A4 KCNE4 XPO1 ATAD2B PDAP1 H3C2 MYO10 IFT80 AGBL5 PRDM2 CRB1 HMCN1 CASP8 SI MAST4 STIMATE-MUSTN1 DGUOK GNAT1 PHACTR4 C1orf116 LETM1 TBC1D4 SPRTN OR2D3 ANKHD1 BRCA2 MLH1 BOD1L1 MST1 MED23 SIX3 OR2L13 SETDB1 GATA3 GTSF1 RDH14 LRP1B KLHL31 SNX25 PREPL SPEN KCNA10 PPP2R5B RGS4 KDM3B HS6ST1 NBAS CRNN ARHGEF10L TENM2 PDCD11 GABRA6 MTRR PAPOLG F5 EIF4G1 CYP21A2 DAB1 OR10K1 ABI2 CDC42BPA TIMD4 LPP TARS2 PTCHD4 BRPF3 NEB USH2A IL10RA FCER1A RGSL1 MUC1 CELSR2 KAT2B REG1A NYAP2 VCL ZNF362 CCNYL1 H3-3A PDLIM1 NBEAL2 PGAP1 UTP20 PABPC4L SLC44A5 SEC31B GRB14 CCDC30 RHOQ TMCC1 HECW2 GOLGA8K KMO PGGT1B VPS13D TFRC ABCB10 ENAH FLG C6 SLC22A14 SCFD1 HLA-C CD96 TNN ANGEL2 KIF26B INPP4B ENC1 PCNX2 KMT2C NLRC4 SPHKAP SHANK2 ZNF354B XIRP1 MFN1 NUP210 DDX54 FGF18 LARP4B MAEL ABL2 PLCXD2 OR13A1 NUP133 WNT7A MUL1 PSD2 IGFBP6 ADGRF1 ITGA8 NR4A2 SPAG17 INTS6 SORCS2 KCNMA1 PLOD3 PCDH12 CLASP1 ZNF644 SOX13 GGCT LCE2B MCCC1 KCNT2 RHOA AADACL4 HEATR5B PKD2L2 ABCA4 HMGB4 CCDC88A LAMC1 DOCK10 USH1C CACNA1D CTNND2 PHRF1 TANC1 ERGIC1 DYRK4 CRACD MAPRE3 PRDM8 UBR5 ATXN7 NMS SCN1A ASPM WDR3 SLC10A4 USP34 NGEF EPAS1 ZDBF2 TMEM270 ANK2 KIDINS220 ZC3H15 RGPD4 MAML3 C4orf36 EXOSC7 HORMAD1 PATJ INTS3 FAM81B ADAM19 BRINP3 APOA5 RHEX SP110 HSP90AB1 UCK2 TP53 SLC41A3 TOMM40L RPL37A TBC1D8 RERE HYAL2 KLHL41 ERCC8 MAP3K13 FABP1 POLR1B KLHL8 CD44 ZRANB2 CERS2 COL6A3 COBLL1 DCLRE1C SYT9 DNAH12 CELSR3 TNXB OBSCN PAPPA2 TTLL7 AZI2 SERPINA5 AICDA PDZRN3 METAP1 ZNF879 ATP1A1 POTEE NUF2 ZNF366 CTH MDM4 TAS2R31 SPEG OR4F6 OSBPL5 EHMT2 NEK11 DLG5 PPID CEP68 ITGB6 GJA5 SCN9A SLC22A25 PPFIA1 FMO2 RIF1 LDAH PKP1 SLC40A1 CYP4X1 ELAPOR1 ARL6IP6 CYP4A11 ADAMTS14 HEG1 TTK SLC5A6 INPP4A FAT4 LEFTY2 LRBA RBM8A CACNA2D3 LRP2 MUC5B LGR6 CHUK WWP2 STON1 ZNF142 SKIC3 IQGAP3 PRKCE IGBP1 SLC6A9 COG2 PDE4DIP SAA2 BSN CPEB2 SEMA4F CCDC185 PRG4 GRAMD1B TFB2M ETV5 BAZ2B PCDH7 H2AZ1 RARB BOLA1 SLC9A4 C6orf118 OR2AK2 ARHGAP31 GATAD2B FAF2 C1orf226 PIK3CA OR2T12 GOLIM4 TRHDE TRMT13 SPTA1 AP3B1 MAP10 IQCB1 SUCO QSER1 DNAH1 PXDN NCKAP1 SVIL RAPGEF6 PINK1 CLCNKB CHRNG RBM5 XIRP2 SRGAP2 DMP1 NTSR2 LYSMD1 EPHA5 UQCRC1 GRIA2 HLA-A MYO7B PRDM1 ACTBL2 STRIP1 MFSD1 KIF1A OR2C3 FLG2 N4BP3 PPFIA4 ZNF608 LRRN3 PRPF19 TYW3 ICE1 SLITRK1 OR6X1 RIOK2 AQP12B SF3B4 SERPINC1 THSD7B GPR78 PTPN23 DENND1B WDR54 VPS8 TTN USP19 PAX8 CYRIA ANGPTL3 PLA2G2F CD1E UGGT1 DCST1 MBD5 COL6A5 IARS2 VSNL1 ANKAR LRRC15 PARP14 C1orf198 GLT8D1 CLNK PKP4 MAP3K1 TMEM63A H4C11 ABCA12 HRNR SH3BP2 NLRP10 OTOF PSMD6 RPF1 HOXC9 DGKG SLC18B1 GREB1 PITX2 F13A1 LPCAT1 SAP130 ALDH9A1 HMGCS1 ROM1 RTN3 EHBP1 CFAP65 DNMT3A ITSN2 MUC4 PLXNA2 SCYL3 DOCK2 TRIM46 SCN5A

Column: 12920_2020_777_MOESM8_ESM.xlsx-IDC_HotNet2_SNV_input-Unnamed_8
Genes (414): COL5A2 CUL7 CSNK2A3 CCNB1 NUAK2 GRIA2 MSTN CACNA1S PUS10 LARP4B IRS1 SLC7A11 TRAK1 NRAS DVL3 CCDC191 PIK3R1 INSRR TNRC18 STRN IMPG1 LAMC2 SLC19A3 SCN7A SH2D5 APOB PRKCD SPAG17 SNAPC1 ATP10A MMRN1 ANAPC4 HMCN1 MAP3K1 EPPK1 CCND3 SMC6 MYRIP OVGP1 ZNF513 IKZF1 NUMA1 MAP3K5 F13B PNLIP OR10Z1 SPEN TBX3 CAPN13 MAP1B NCKAP1 MASP1 CLEC4A SPOCK3 BRPF1 LAMB2 CNOT12 F5 OR10T2 GCKR ARHGAP25 AK4 ESR1 PCDH1 TEX264 NT5C1B NEB IKBKE HMGB2 KIF17 ERC2 SLC10A4 PIGR SLC22A14 HSPBAP1 MUC5B ALMS1 KCNMB2 C1QTNF5 SLC5A6 OSBPL8 GAB1 MGLL SETD7 NCKAP5 AZI2 ARID1B RYR2 OTUD7B CFAP43 PIK3CD MARK1 CCM2 NPFFR2 LCE2D RET C4orf51 MYB SPAST HLA-DRB1 KCNA5 MCTP1 FCER1A SPMIP9 HOOK1 NID1 CCDC74A ARL6IP6 FASLG ABCG5 BTBD8 WNT6 MMAB ZXDC NRAP KIFAP3 MRPL53 PRKCQ PCDHA1 HLX NOL6 MTPAP INSL5 MASP2 CLCA4 IGFBP2 OR6K6 ABCB11 PCARE GDF2 ASIC3 GALNT8 LATS1 SLC16A1 ADGRA3 DLL1 SPP1 COL6A5 BTN3A1 NEK3 SGO1 NR2C2 SPP2 HEATR1 KMT2D MUC4 PRMT6 PIK3CA STX6 KRABD3 CNTNAP5 PLXNA1 VDAC2 MAML2 IL12A SYT14 PPP2R5A HBB FBH1 PREPL PCDHGA3 ABHD18 SLC16A14 HEPACAM SPHKAP TARS1 AAK1 CHRD OR10G9 OR2M7 AKT3 CATSPER3 SRPRA MBD6 TRABD2A GAREM2 TIFA DCAF17 IL17B S100P CEP350 CAND2 GBP7 SPTB SIK3 CTNNA2 ERCC6 PMS1 SCN10A SPTA1 GCC1 ZSWIM8 BCL6B TRIM64B F13A1 OR5H15 RAPGEF3 HEATR5B XRRA1 PLCD1 RGPD4 SMC4 GRK7 LRTM1 ATP13A5 PINK1 ASIC4 ITSN2 EXOC2 ATAD2 RMND1 IFT54 CEP70 RTKN FAT2 BMPER PCDHGA1 CASP9 AHCTF1 DRC11 DSP FGD5 CCR1 HS6ST1 DNAH5 HLA-DQB1 SETDB1 TNN AFF3 ARHGEF12 SH3TC1 FLG ARPC2 CSPG5 GALNT15 ZNF678 NRXN1 SH3PXD2A EPHB2 ATP6V1C2 ELK3 TMCC1 TTN ANAPC1 PAPPA2 PPP1R9A CDK18 PCDHA6 ACVR2A MUL1 EPAS1 BRIX1 NME7 LRRN1 SRBD1 VWA5B2 TBCE RPRD2 EDAR MRGPRX3 MED13L PRPF38B SI SYNCRIP SERPINC1 SGIP1 OLIG3 PROC GPLD1 UBQLN4 MRPL17 PCBP4 MRPL23 XCL1 FAM171B XXYLT1 MCM10 EXOSC9 PCDHB10 THAP12 NPAS2 HNRNPLL TKT ADGB TP53 ERVFRD-1 XPO5 MAML3 FRYL EPC1 MMP19 PTEN CAPN2 GPR83 TUT4 SLAMF6 ELOVL6 ITPR3 KIF26A TBC1D8 TTC21B KMT2C CAMKMT ASXL2 JADE2 EHD1 PDE1A KLHL23 MAPK8IP3 PPARGC1B PCDHGA9 CCDC17 PEF1 RHOQ ZC3H11A CTNNA3 FLG2 GJB3 CFH SELE UBAP2L TPM3 PGAP1 CARD16 EPB41L4A ZMYM1 GRHL1 BARHL2 GK2 CFAP58 PRRT3 SFMBT1 IQCB1 DCDC2C GLRA3 ST8SIA6 ST8SIA4 CSRNP3 SIRT3 SPATA31H1 SEC61A1 LYST LRP1B PDE11A PARD3 KCNH7 CHD7 PLA2R1 KDM1A CIRSR SLC4A5 CASP10 USP53 AKT1 SEMA3A ANKRD61 TAFA4 NUP153 NAALADL2 TNR SPINK8 KCTD6 UTP20 BLTP3B SDK1 MYO10 IL6R MDN1 TGOLN2 KCNS3 NME9 NUP133 LONRF2 TNIK BLOC1S5 AMMECR1L ZNF281 MAP3K4 CASP8 UTP3 TANC1 OR8H1 ZNF670 RGS8 NGEF TRIM36 HECW2 EIF2AK1 GLB1 KCNT2 PARP1 ASH1L EPB41L5 SLC25A13 FMN2 ANKRD17 SGPP2 FRG1 CDYL MASTL AADAC PLXNA2 ZNF142 DROSHA UBE2D3 GATA3 PLK2 TCF4 CCDC66 MRGPRX4 SRFBP1 WASHC2C PHTF1 SHROOM3

Column: 12920_2020_777_MOESM8_ESM.xlsx-IDC_HotNet2_SNV_input-Unnamed_9
Genes (414): OR5K4 SH3PXD2A SGO2 PTPRE AKT1 PCDHGA5 LHX9 PCDHGA11 TGM4 STAB1 COL7A1 NSD1 BDKRB1 LGI2 ADCY3 SMC4 GUF1 MAGI1 CD58 TMEM51 SHANK2 MGAM APPL2 EPRS1 ADCY10 NPR3 SCCPDH BMP8B ZNF184 MAPK8 HMCN1 CCAR1 HHAT TP53 KDM5B ZC3H13 GON4L RGS12 TYRP1 UBR3 ERVW-1 TARS1 DENND6A ZNF445 UBE2T CCDC54 FOXP1 ARID5B FOXD1 PCLO CEP85 DDX60L KMT2C JAKMIP1 MUL1 KCNA4 ZNF479 ASIC1 METTL25B EML6 NRXN1 EXOC4 WDR75 PRSS50 LRRD1 MRS2 KIF24 HECA IQSEC3 GPRIN2 UBE2QL1 CATIP RBM28 DCAF1 FRMD4A DOCK3 SEMA4A PNRC2 GBP4 OR2T12 OR2L8 ALCAM FMO1 RFX4 OR5AS1 FASTKD2 CHRNG TCF7L2 PKNOX2 RFC4 LINGO1 RIMS1 GATA3 ETFDH TRAF5 POTEJ RBM5 ABCA4 CACNA1C CLCC1 MICAL1 ATAD2 TIGD2 NCF2 PRKAR1B GRIK2 SLC4A5 PCDHA1 TTN LY75-CD302 ADAMTS10 SF3B1 TCOF1 DNAH5 WDTC1 NAV2 LMOD1 SKIDA1 PHOX2B ACTR1B ZNF513 FGFRL1 MTA3 CR2 C10orf71 SIPA1 ZFAND4 S100P EED HLA-B TBC1D19 HGFAC ARF1 PIK3R1 ETV5 RMND5A N4BP2 ZNF384 TSEN2 FGFR2 LCT SF3B6 CCT7 SOS1 CHD4 SCLT1 DNHD1 UEVLD COL6A5 PASK FAAH EXOC6 SMG5 SLF1 BRINP3 SAG KLHL41 PDS5B BCL11A KLHDC8B MTIF2 CIT RET CLIC5 PHOSPHO2 PTEN FANCE PEX14 PELI3 CHRNA1 HEG1 SLC9B2 NSD3 MEN1 PIK3CA GALNT15 CGN SPHKAP VSNL1 ZC3H12A DEGS1 OXER1 DDR2 TPRKB GAB1 NOTCH2 BMPR1B LRRTM3 SPRR2F AHNAK CFH BTAF1 KLHL8 OR6B3 SPRYD3 ARHGEF10 EIF2AK1 PELO MEF2D FNDC7 CRACD NXPH4 CREBL2 SLC41A3 NKAPL FAM13C HOOK1 PCNX2 DCTD ANKRD44 TOR1AIP2 RBMS1 SEC16B MRC1 RPS6KB2 PRKAA1 PHF12 TRIM46 OS9 GABRA4 HERPUD2 SYNPR KLHL7 UGT8 KCNS3 PLXNA4 TARBP2 GPLD1 CADM2 WDR76 TMEM120B PCDHB6 CD1E PCDHB16 PCDHB1 ITSN2 GOLGA6L2 ALMS1 TADA3 DDX21 OTP BIRC6 CTNNA2 XIRP2 MAP3K1 BAP1 DNAJC10 NLRP3 DENND11 MAP2K4 COL8A1 FAM171B RPAP3 ARHGAP9 CPLANE1 DYSF TPRG1 OR4C5 RIMOC1 KCTD3 ZNF215 FGD4 CASP7 ADCY5 LRBA SEMA3G SPTBN2 FBXW9 PHRF1 MAP3K9 RANBP17 ACVR1C CX3CR1 ACTL6B C2CD4D TRIP12 ZBTB8B ITPR1 HERC1 POLR1A CCDC80 FMN2 TRIML1 KIF20B MED12L CALD1 PXDN BIN1 EXO1 R3HDM1 ARHGAP32 ZAN ALPP OR2T5 API5 TGFBR2 LARP7 RBP1 HIVEP2 TMEM247 USH2A CCT3 PPM1H GRM6 CYP2U1 PPARGC1A LPA TOGARAM2 ACSL5 CCDC185 ACAD11 LRP1B OR5L1 NR5A2 ESR1 PDE12 KIAA0232 SLC26A9 TAF5L MBD5 STAP1 NBAS CSN1S1 CYB5R1 RAB1A EPB41 COL1A2 WDR3 TRPM5 IER5 ZDBF2 CLCN2 OR2J1 SLC44A5 COL6A6 IQGAP2 PGC KLHL12 IFRD2 NBPF10 OR6K6 NUAK2 PHLDA1 PAPPA2 MROH2B H2BC3 TENM2 ADD2 MORC1 TMPRSS13 MUC4 HYOU1 ANKRD35 PPEF2 CUBN DCHS2 BTNL8 ZC3H11A SNX13 MIER1 PHYHIPL ERBB4 LRP2 ADGRB3 SETD2 CELA3B NEB ACVR2B PITX2 ABHD6 AFDN BICRAL GLI1 SP100 NUP35 IDE ASB5 NUP160 KIFBP IFITM3 TMEM41B MYL1 DGKB SEPHS1 CCDC142 OTOF TDRKH ZNF106 SYNE1 GATB H3C2 SPEN MEIS1 OR5J2 KMO FLG ANKRD2 PCDH15 AQP12A ALPL RASGRF2 FREM2 NWD2 PCDHGB6 EFHD1 GADL1 TXNDC9 PCDHGA1 GPR156 LIPT1 BRPF1 RCN1 KIF26B LAMA2
